Paper: PMC11830779
Gene lists read by software from the paper's tables and supplementary files (Rummagene). Names were converted to human gene symbols, whatever the organism studied; row order is not kept.

Column: 42003_2025_7720_MOESM1_ESM.pdf-1-Unnamed_0
Genes (11): DEGS1, ELOVL1, ELOVL2, ELOVL3, ELOVL4, ELOVL7, FADS1, FADS2, SC5D, SCD, SCD5

Column: 42003_2025_7720_MOESM1_ESM.pdf-4-CPT1A-H473A
Genes (5): ALDH1A1, CPT1A, MFF, PROM1, SCD

Column: 42003_2025_7720_MOESM1_ESM.pdf-16-Gene
Genes (7): ALDH1A1, CPT1A, FUNDC1, GAPDH, SCD, TUBB3, VDAC1
